Paper: PMC12527933
Source: Rummagene, which extracts columns of genes from supplementary tables. Genes are given as human symbols even where the study used another organism, and not in the table's order.

Column: 41586_2025_Article_9357.nxml-Table_1-Locus
Genes (8): GNAS, KLF14, ATP10A, PLAGL1, TERT, MEST, KCNQ1, NAF1
